Source: Rummagene, which extracts columns of genes from supplementary tables. Genes are given as human symbols even where the study used another organism, and not in the table's order.

Genes (636): ABAT, ABCA1, ABCC2, ABCF1, ABCG1, ABHD5, ACADM, ACADSB, ACAT1, ACHE, ACO2, ACOT4, ACSL3, ACSL4, ACSS1, ACSS2, ADAM17, ADCY1, ADH1C, ADIPOQ, ADIRF, ADORA2B, ADRA1A, ADRA1B, ADRA1D, ADRA2B, ADRA2C, ADRB1, ADRB2, ADRB3, AGRN, AGTR2, AHCY, AKR1C1, AKR1C2, AKR1C3, AKR1D1, ALDH1A1, ALDH1A2, ALDH3A1, ALDH5A1, ALDH7A1, ALDH8A1, ALDH9A1, ALOX15, ALOX15B, ALOX5, ALOX5AP, AMDHD1, ANAPC2, ANGPT1, ANK2, ANXA1, ANXA13, AP3D1, APLP1, APOA1, APOA2, AR, AREG, ARFGEF2, ARID1A, ARRB1, ARRB2, ARRDC3, ARV1, ASCL1, ASPH, ATP2B4, ATP5F1A, ATP5F1B, ATP5F1C, AURKA, AVP, AVPR1A, BAX, BCHE, BCKDHA, BCKDHB, BCKDK, BCO2, BDH1, BDKRB2, BMP4, C3, CACNA1A, CACNA1B, CACNA1D, CACNA2D1, CACNA2D2, CAMK2D, CAMK2G, CAPN3, CASQ2, CAV3, CCL2, CCL5, CCM2L, CCN1, CD34, CD74, CDC20, CDC42, CDH11, CDH8, CES1, CETN1, CETN2, CHDH, CHKA, CHRM1, CHRM2, CHRM3, CHRM4, CHRM5, CHRNA7, CHUK, CKB, CKM, CKMT1A, CKMT1B, CKMT2, CLN3, CNR1, CNR2, CNST, COL1A1, COL27A1, COLGALT1, COLGALT2, COLQ, COX4I1, COX5A, COX5B, COX6A2, COX6B1, COX6C, COX7A1, COX7B, COX7C, COX8A, CPLX2, CRACR2A, CRP, CRTAP, CSNK2A1, CTNNB1, CXCR4, CYP11A1, CYP1A1, CYP1A2, CYP24A1, CYP27A1, CYP27B1, CYP2R1, CYP39A1, DBH, DBT, DCT, DDC, DGKA, DHODH, DHRS9, DHTKD1, DLD, DLST, DMGDH, DNAJA3, DNM3, DNMT1, DOCK4, DOCK5, DRD1, DRD2, DRD3, DRD4, DRD5, EDA, EDN2, EGLN1, EGLN2, EGLN3, EIF2AK1, ELOVL1, ELOVL3, ELOVL4, ELOVL6, ELOVL7, ENPP6, EPHA4, EPO, ESR1, ESR2, ESRRG, ETFDH, ETHE1, F12, FABP3, FABP6, FADD, FADS1, FADS2, FARS2, FARSA, FARSB, FAS, FASLG, FBXO45, FCER1A, FCER1G, FCER2, FECH, FFAR1, FGF10, FGF2, FGF23, FGF4, FGFR2, FMR1, FNDC5, FNTA, FOXA1, FTCD, GABRA1, GABRA2, GABRA3, GABRA4, GABRA5, GABRA6, GABRB1, GABRB2, GABRB3, GABRD, GABRE, GABRG1, GABRG2, GABRG3, GABRP, GABRQ, GAL3ST1, GALC, GAMT, GATA3, GATM, GC, GDF5, GFI1, GJA5, GJD4, GNA15, GNAS, GNAT2, GPBAR1, GPD1L, GPER1, GPR143, GPRC5A, GRIN1, GRIN2A, GRIN2B, GRIN2C, GRIN2D, GRIN3A, GRIN3B, GRK2, GSK3A, HACL1, HAL, HAP1, HARS1, HARS2, HCK, HCN2, HCN4, HDAC1, HDAC2, HDAC9, HDC, HEG1, HIBCH, HIF1AN, HMGA2, HNMT, HOPX, HPN, HPX, HRC, HSD17B1, HSD17B11, HSD17B2, HSD17B6, HSD17B8, HTR1A, HTR3A, HTR7, HTT, IDO1, IFNG, IGF1, IHH, IKBKB, IL10, IL13, IL1B, IL1RN, IL4, IL6, INS, IRX5, ITGAV, ITGB3, JAK3, JMJD6, JUN, JUNB, KANK2, KARS1, KCNA5, KCNE5, KCNQ1, KGD4, KL, KLF4, KMT2A, LANCL2, LARP4B, LEF1, LEP, LGALS3, MAP2K1, MAP3K5, MAP3K6, MAPK1, MAPK11, MAPK12, MAPK9, METRNL, MEX3C, MIF, MPO, MS4A2, MT-CO1, MT-CO2, MT-CO3, MTHFD1L, MTHFS, MTTP, MYL2, MYO5A, MYOD1, NAMPT, NAPRT, NAV2, NCKAP1L, NCOA1, NCOA3, NDRG2, NEDD4L, NFKB1, NFX1, NKX3-1, NOD2, NODAL, NOS1, NOTCH1, NPPA, NPR1, NQO2, NR0B1, NR1D1, NR1H2, NR1H3, NR1H4, NR1I2, NR3C1, OCA2, OGDH, OGDHL, OGFOD1, OPN3, OPN4, OPRD1, OPRK1, OPRM1, OSBPL8, OXCT1, OXCT2, OXER1, P2RX1, P3H1, P3H2, P3H3, P4HA1, P4HA2, P4HA3, P4HB, PAH, PAWR, PAX2, PAX7, PAXBP1, PCK1, PCSK9, PDE2A, PDE3A, PDE3B, PDE4B, PDE4D, PDE5A, PDGFB, PF4, PGR, PHB1, PHGDH, PHKG2, PIK3CG, PIM1, PKD2, PLA2G1B, PLA2G2D, PLA2G2E, PLA2R1, PLAT, PLCB1, PLCG2, PLG, PLN, PLOD1, PLOD2, PLOD3, PML, PNLIPRP2, PNMT, PNPLA2, POLB, PPARA, PPARD, PPARG, PPARGC1B, PPID, PPP2CB, PPP3CA, PRDM16, PRDM8, PRG3, PRKCA, PRKCB, PRKCD, PRPH, PRSS12, PTGER1, PTGER2, PTGER3, PTGER4, PTGFR, PTGIR, PTGIS, PTGS1, PTGS2, PTPN2, RACK1, RAPGEF2, RARB, RARG, RARRES1, RET, RGCC, RGS2, RIPK1, ROCK1, ROCK2, RPL7A, RRAS, RXRA, RXRB, RXRG, RYR2, S100A8, S100A9, S100G, SALL1, SC5D, SCD, SCD5, SCN10A, SCN11A, SCN1A, SCN1B, SCN2A, SCN2B, SCN3A, SCN3B, SCN4A, SCN4B, SCN5A, SCN7A, SCN8A, SCN9A, SDHA, SDHAF2, SDHB, SDHC, SDHD, SDS, SDSL, SEC14L2, SEC14L3, SEC14L4, SEMA4D, SERPINB3, SERPINB7, SERPINH1, SFXN5, SHBG, SHH, SHMT1, SIRT1, SIRT2, SIX1, SIX3, SIX4, SLC13A1, SLC13A2, SLC13A3, SLC13A4, SLC13A5, SLC16A12, SLC19A2, SLC19A3, SLC1A3, SLC1A4, SLC1A5, SLC1A6, SLC25A1, SLC25A10, SLC25A12, SLC25A13, SLC35G1, SLC38A3, SLC38A7, SLC3A2, SLC44A4, SLC5A7, SLC6A2, SLC6A3, SLC6A4, SLC6A8, SLC7A1, SLC7A2, SLC7A3, SLC7A4, SLC7A8, SLC8A1, SLC8A2, SLC8A3, SLC8B1, SLC9A1, SLIT2, SMAD7, SMPD4, SNAI1, SOAT1, SOAT2, SOX15, SOX9, SP1, SP3, SPI1, SQOR, SRC, SRD5A1, SRD5A2, SRD5A3, SRR, STAR, STIM1, STIM2, STIMATE, STK17B, STX3, SUCLA2, SUCLG1, SUCLG2, SUCNR1, SUGCT, SULT2A1, SUOX, SYK, TAT, TBC1D32, TCF3, TFAP2C, TGFB1, TGFB2, TH, TIRAP, TLR3, TMLHE, TNF, TNFSF11, TOP1, TOP2A, TOP2B, TOX3, TPM1, TPMT, TRH, TRIM24, TRPA1, TRPM8, TRPV1, TSPO, TST, TYR, TYRP1, UBE2B, UBR5, UCHL1, UGT1A1, UGT3A1, UGT8, UROC1, UROD, UROS, VDR, WARS1, WARS2, WDR77, WNT10B, WNT11, WNT2, WNT2B, WNT4, WNT5A, YBX3, ZNF536
Column: DataSheet13.xls-TableS2-Predicted_targets; DataSheet13.xls-TableS2-Target_after_duplication
Caption: Click here for additional data file

Genes (656): ABAT, ABCA1, ABCC2, ABCF1, ABCG1, ABHD5, ACADM, ACADSB, ACAT1, ACHE, ACO2, ACOT4, ACSL3, ACSL4, ACSS1, ACSS2, ADAM17, ADH1C, ADIPOQ, ADIRF, ADORA1, ADORA2B, ADRA1A, ADRA1B, ADRA1D, ADRA2A, ADRA2B, ADRA2C, ADRB1, ADRB2, ADRB3, AGRN, AGTR2, AHCY, AKR1C1, AKR1C2, AKR1C3, AKR1D1, ALDH1A1, ALDH1A2, ALDH3A1, ALDH5A1, ALDH7A1, ALDH8A1, ALDH9A1, ALOX15, ALOX15B, ALOX5, ALOX5AP, AMDHD1, ANAPC2, ANGPT1, ANK2, ANXA1, ANXA13, AP3D1, APLP1, APOA1, APOA2, AR, AREG, ARFGEF2, ARHGEF2, ARID1A, ARRB1, ARRB2, ARRDC3, ARV1, ASCL1, ASPH, ATP2B4, ATP5F1A, ATP5F1B, ATP5F1C, AURKA, AVP, AVPR1A, B4GALT1, BAX, BBOX1, BCHE, BCKDHA, BCKDHB, BCKDK, BCO2, BDH1, BDKRB2, BMP4, C3, CACNA1A, CACNA1B, CACNA1D, CACNA2D1, CACNA2D2, CALB1, CALCA, CAMK2D, CAMK2G, CAPN3, CASQ2, CAV3, CCL2, CCL5, CCM2L, CCN1, CD34, CD74, CDC20, CDC42, CDH11, CDH8, CES1, CETN1, CETN2, CHDH, CHKA, CHRM1, CHRM2, CHRM3, CHRM4, CHRM5, CHRNA7, CHUK, CKB, CKM, CKMT1A, CKMT1B, CKMT2, CLN3, CNR1, CNR2, CNST, COL1A1, COL27A1, COLGALT1, COLGALT2, COLQ, COX4I1, COX5A, COX5B, COX6A2, COX6B1, COX6C, COX7A1, COX7B, COX7C, COX8A, CPLX2, CRACR2A, CRP, CRTAP, CSNK2A1, CTNNB1, CXCR4, CYP11A1, CYP1A1, CYP1A2, CYP24A1, CYP27A1, CYP27B1, CYP2R1, CYP39A1, CYP3A4, CYP4B1, CYP4F2, DBH, DBT, DCT, DDC, DGKA, DHODH, DHRS9, DHTKD1, DLD, DLST, DMGDH, DNAJA3, DNM3, DNMT1, DOCK4, DOCK5, DRD1, DRD2, DRD3, DRD4, DRD5, EDA, EDN2, EGLN1, EGLN2, EGLN3, EIF2AK1, ELOVL1, ELOVL3, ELOVL4, ELOVL6, ELOVL7, ENPP6, EPHA4, EPO, ESR1, ESR2, ESRRG, ETFDH, ETHE1, F12, FABP3, FABP6, FADD, FADS1, FADS2, FARS2, FARSA, FARSB, FAS, FASLG, FBXO45, FCER1A, FCER1G, FCER2, FECH, FFAR1, FGF10, FGF2, FGF23, FGF4, FGFR2, FMR1, FNDC5, FNTA, FOXA1, FTCD, GABRA1, GABRA2, GABRA3, GABRA4, GABRA5, GABRA6, GABRB1, GABRB2, GABRB3, GABRD, GABRE, GABRG1, GABRG2, GABRG3, GABRP, GABRQ, GAL3ST1, GALC, GAMT, GATA3, GATM, GC, GDF5, GFI1, GJA5, GJD4, GNA15, GNAS, GNAT2, GPBAR1, GPD1L, GPER1, GPR143, GPRC5A, GRIN1, GRIN2A, GRIN2B, GRIN2C, GRIN2D, GRIN3A, GRIN3B, GRK2, GSK3A, HACL1, HACL2, HAL, HAP1, HARS1, HARS2, HCK, HCN2, HCN4, HDAC1, HDAC2, HDAC9, HDC, HEG1, HIBCH, HIF1AN, HMGA2, HNMT, HOPX, HPN, HPX, HRC, HSD17B1, HSD17B11, HSD17B2, HSD17B6, HSD17B8, HTR1A, HTR3A, HTR7, HTT, IDO1, IFNG, IGF1, IHH, IKBKB, IL10, IL13, IL1B, IL1RN, IL4, IL6, INS, IRX5, ITGAV, ITGB3, JAK3, JMJD6, JUN, JUNB, KANK2, KARS1, KCNA5, KCNE5, KCNQ1, KGD4, KL, KLF4, KMT2A, LANCL2, LARP4B, LEF1, LEP, LGALS3, LILRB1, LPCAT1, LTA, LTA4H, MAP2K1, MAP2K5, MAP4K4, MAPK9, MATN1, MECOM, MED1, METRNL, MEX3C, MIF, MPO, MS4A2, MT-CO1, MT-CO2, MT-CO3, MTHFD1L, MTHFS, MTTP, MYL2, MYO5A, MYOD1, NAMPT, NAPRT, NAV2, NCKAP1L, NCOA1, NCOA3, NDRG2, NEDD4, NEDD4L, NEUROD2, NFKB1, NFX1, NKX3-1, NOD2, NODAL, NOS1, NOTCH1, NPPA, NPPC, NQO2, NR0B1, NR1D1, NR1H2, NR1H3, NR1H4, NR1I2, NR3C1, NRG1, NTSR1, NUFIP2, OCA2, OGDH, OGDHL, OGFOD1, OPN3, OPN4, OPRD1, OPRK1, OPRM1, OSBPL8, OXCT1, OXCT2, OXER1, P2RX1, P3H1, P3H2, P3H3, P4HA1, P4HA2, P4HA3, P4HB, PAH, PAWR, PAX2, PAX7, PAXBP1, PCK1, PCSK9, PDE2A, PDE3A, PDE3B, PDE4B, PDE4D, PDE5A, PDGFB, PF4, PGR, PHB1, PHGDH, PHKG2, PIK3CG, PIM1, PKD2, PLA2G1B, PLA2G2D, PLA2G2E, PLA2R1, PLAT, PLCB1, PLCG2, PLG, PLN, PLOD1, PLOD2, PLOD3, PML, PNLIPRP2, PNMT, PNPLA2, POLB, PPARA, PPARD, PPARG, PPARGC1B, PPP2CA, PPP2CB, PRDM16, PRDM8, PRG3, PRKCA, PRKCB, PRKCD, PRPH, PRSS12, PTGER1, PTGER2, PTGER3, PTGER4, PTGFR, PTGIR, PTGIS, PTGS1, PTGS2, PTPN2, RACK1, RAPGEF2, RARA, RARB, RARG, RARRES1, RET, RGCC, RGS2, RIPK1, ROCK1, ROCK2, RPL7A, RXRA, RXRB, RXRG, RYR2, S100A8, S100A9, S100G, SALL1, SC5D, SCD, SCD5, SCN10A, SCN11A, SCN1A, SCN1B, SCN2A, SCN2B, SCN3A, SCN3B, SCN4A, SCN4B, SCN5A, SCN7A, SCN8A, SCN9A, SDHA, SDHAF2, SDHB, SDHC, SDHD, SDS, SDSL, SEC14L2, SEC14L3, SEC14L4, SEMA4D, SERPINB3, SERPINB7, SERPINH1, SFXN5, SHBG, SHH, SHMT1, SIRT1, SIRT2, SIX1, SIX3, SIX4, SLC13A1, SLC13A2, SLC13A3, SLC13A4, SLC13A5, SLC16A12, SLC19A2, SLC19A3, SLC1A3, SLC1A4, SLC1A5, SLC1A6, SLC25A1, SLC25A10, SLC25A12, SLC25A13, SLC35G1, SLC38A3, SLC38A7, SLC3A2, SLC44A4, SLC5A7, SLC6A2, SLC6A3, SLC6A4, SLC6A8, SLC7A1, SLC7A2, SLC7A3, SLC7A4, SLC7A8, SLC8A1, SLC8A2, SLC8A3, SLC8B1, SLC9A1, SLIT2, SMAD7, SNAI1, SNAI2, SNCA, SNW1, SOAT1, SOAT2, SOX15, SOX9, SP1, SP3, SPI1, SQOR, SRC, SRD5A1, SRD5A2, SRD5A3, SRR, STAR, STIM1, STIM2, STIMATE, STK17B, STX3, SUCLA2, SUCLG1, SUCLG2, SUCNR1, SUGCT, SULT2A1, SUOX, SYK, TAT, TBC1D32, TCF3, TFAP2C, TGFB1, TGFB2, TH, TIRAP, TLR3, TMLHE, TNF, TNFSF11, TOP1, TOP2A, TOP2B, TOX3, TPM1, TPMT, TRH, TRIM24, TRPA1, TRPM8, TRPV1, TSPO, TST, TYR, TYRP1, UBE2B, UBR5, UCHL1, UGT1A1, UGT3A1, UGT8, UROC1, UROD, UROS, VDR, WARS1, WARS2, WDR77, WNT10B, WNT11, WNT2, WNT2B, WNT4, WNT5A, YBX3, ZNF536
Column: DataSheet13.xls-TableS3-name; DataSheet13.xls-TableS3-shared_name
Caption: Click here for additional data file

Genes (370): ABAT, ABCF1, ABCG1, ACADSB, ACAT1, ACOT4, ACSL3, ACSS1, ACSS2, ADCY1, ADH1C, ADIRF, ADORA2B, ADRA1B, ADRA1D, AKR1C1, AKR1C2, AKR1C3, ALDH1A1, ALDH3A1, ALDH5A1, ALDH7A1, ALDH8A1, ALDH9A1, ALOX15, ALOX15B, AMDHD1, ANAPC2, ANXA1, ANXA13, AP3D1, APLP1, AREG, ARRB1, ARRB2, ARRDC3, ARV1, ATP2B4, ATP5F1A, ATP5F1B, ATP5F1C, AURKA, BCKDHA, BCKDK, BCO2, CACNA2D2, CCM2L, CCN1, CD74, CDC20, CDH11, CDH8, CES1, CETN1, CETN2, CHDH, CHRM4, CHRM5, CHRNA7, CHUK, CKMT1A, CKMT1B, CNR2, CNST, COL27A1, COLGALT1, COLGALT2, COLQ, COX5B, COX6C, COX7C, CPLX2, CRACR2A, CRTAP, CYP1A2, CYP2R1, CYP39A1, DBT, DCT, DGKA, DHODH, DHRS9, DHTKD1, DMGDH, DNAJA3, DNM3, DOCK4, DOCK5, DRD1, DRD3, DRD5, EGLN1, EGLN2, EGLN3, EIF2AK1, ELOVL1, ELOVL3, ELOVL4, ELOVL6, ELOVL7, ENPP6, ETHE1, FABP6, FADD, FADS1, FARS2, FARSA, FBXO45, FCER1A, FCER1G, FCER2, FFAR1, FGF4, FNTA, FOXA1, FTCD, GABRA1, GABRA2, GABRA3, GABRA4, GABRA5, GABRA6, GABRB1, GABRB2, GABRB3, GABRE, GABRG1, GABRG2, GABRG3, GABRP, GABRQ, GAL3ST1, GAMT, GDF5, GFI1, GJD4, GNA15, GNAT2, GPER1, GPR143, GPRC5A, GRIN1, GRIN2A, GRIN2C, GRIN2D, GRIN3A, GRIN3B, GRK2, GSK3A, HACL1, HAL, HAP1, HARS1, HARS2, HCK, HDAC1, HDAC2, HIF1AN, HNMT, HPN, HPX, HSD17B1, HSD17B11, HSD17B2, HSD17B6, HSD17B8, HTR1A, HTR3A, HTR7, IDO1, IHH, ITGAV, JMJD6, JUNB, KANK2, KARS1, KGD4, LANCL2, LARP4B, LEF1, MAP3K6, MAPK11, MAPK12, MAPK9, METRNL, MEX3C, MS4A2, MT-CO1, MT-CO2, MT-CO3, MTHFD1L, MTHFS, MYO5A, NAPRT, NAV2, NCKAP1L, NCOA1, NCOA3, NDRG2, NFX1, NKX3-1, NQO2, NR1D1, NR1H3, NR1I2, OGDHL, OGFOD1, OPN3, OPN4, OPRD1, OPRK1, OPRM1, OSBPL8, OXCT1, OXCT2, OXER1, P2RX1, P3H2, P3H3, P4HA1, P4HA2, P4HA3, PAWR, PAX7, PAXBP1, PDE2A, PDE3B, PHB1, PHKG2, PIM1, PLA2G1B, PLA2G2D, PLA2G2E, PLA2R1, PLCB1, PLCG2, PLOD2, PLOD3, PML, PNLIPRP2, PNMT, POLB, PPARD, PPARGC1B, PPID, PPP2CB, PRDM8, PRG3, PRPH, PRSS12, PTGER1, PTGER2, PTGER3, PTGER4, PTGFR, PTGIR, PTPN2, RACK1, RAPGEF2, RARG, RARRES1, RGCC, ROCK2, RPL7A, RXRA, RXRB, RXRG, S100A8, S100A9, S100G, SC5D, SCD, SCD5, SCN11A, SCN7A, SDS, SDSL, SEC14L2, SEC14L3, SEC14L4, SERPINB3, SERPINB7, SFXN5, SHMT1, SIRT2, SIX1, SIX4, SLC13A1, SLC13A2, SLC13A3, SLC13A4, SLC13A5, SLC16A12, SLC1A3, SLC1A4, SLC1A5, SLC1A6, SLC25A1, SLC25A10, SLC25A12, SLC35G1, SLC38A3, SLC38A7, SLC3A2, SLC44A4, SLC6A8, SLC7A1, SLC7A2, SLC7A3, SLC7A4, SLC7A8, SLC8A2, SLC8A3, SLC8B1, SLIT2, SMAD7, SMPD4, SNAI1, SOAT1, SOAT2, SOX15, SP3, SPI1, SQOR, SRD5A1, SRD5A2, SRD5A3, SRR, STIM1, STIM2, STIMATE, STK17B, STX3, SUCLG2, SUCNR1, SUGCT, SULT2A1, SUOX, SYK, TAT, TBC1D32, TFAP2C, TIRAP, TMLHE, TOP1, TOP2A, TOP2B, TOX3, TRH, TRIM24, TRPA1, TRPM8, TRPV1, TST, TYRP1, UBE2B, UBR5, UCHL1, UGT3A1, UGT8, UROC1, UROD, UROS, WARS1, WARS2, WDR77, WNT2, WNT2B, YBX3, ZNF536
Column: DataSheet13.xls-TableS5-SGR_predicted_targets
Caption: Click here for additional data file

Genes (266): ABCA1, ABCC2, ABHD5, ACADM, ACHE, ACO2, ACSL4, ADAM17, ADIPOQ, ADRA1A, ADRA2B, ADRA2C, ADRB1, ADRB2, ADRB3, AGRN, AGTR2, AHCY, AKR1D1, ALDH1A2, ALOX5, ALOX5AP, ANGPT1, ANK2, APOA1, APOA2, AR, ARFGEF2, ARID1A, ASCL1, ASPH, AVP, AVPR1A, BAX, BCHE, BCKDHB, BDH1, BDKRB2, BMP4, C3, CACNA1A, CACNA1B, CACNA1D, CACNA2D1, CAMK2D, CAMK2G, CAPN3, CASQ2, CAV3, CCL2, CCL5, CD34, CDC42, CHKA, CHRM1, CHRM2, CHRM3, CKB, CKM, CKMT2, CLN3, CNR1, COL1A1, COX4I1, COX5A, COX6A2, COX6B1, COX7A1, COX7B, COX8A, CRP, CSNK2A1, CTNNB1, CXCR4, CYP11A1, CYP1A1, CYP24A1, CYP27A1, CYP27B1, DBH, DDC, DLD, DLST, DNMT1, DRD2, DRD4, EDA, EDN2, EPHA4, EPO, ESR1, ESR2, ESRRG, ETFDH, F12, FABP3, FADS2, FARSB, FAS, FASLG, FECH, FGF10, FGF2, FGF23, FGFR2, FMR1, FNDC5, GABRD, GALC, GATA3, GATM, GC, GJA5, GNAS, GPBAR1, GPD1L, GRIN2B, HCN2, HCN4, HDAC9, HDC, HEG1, HIBCH, HMGA2, HOPX, HRC, HTT, IFNG, IGF1, IKBKB, IL10, IL13, IL1B, IL1RN, IL4, IL6, INS, IRX5, ITGB3, JAK3, JUN, KCNA5, KCNE5, KCNQ1, KL, KLF4, KMT2A, LEP, LGALS3, MAP2K1, MAP3K5, MAPK1, MIF, MPO, MTTP, MYL2, MYOD1, NAMPT, NEDD4L, NFKB1, NOD2, NODAL, NOS1, NOTCH1, NPPA, NPR1, NR0B1, NR1H2, NR1H4, NR3C1, OCA2, OGDH, P3H1, P4HB, PAH, PAX2, PCK1, PCSK9, PDE3A, PDE4B, PDE4D, PDE5A, PDGFB, PF4, PGR, PHGDH, PIK3CG, PKD2, PLAT, PLG, PLN, PLOD1, PNPLA2, PPARA, PPARG, PPP3CA, PRDM16, PRKCA, PRKCB, PRKCD, PTGIS, PTGS1, PTGS2, RARB, RET, RGS2, RIPK1, ROCK1, RRAS, RYR2, SALL1, SCN10A, SCN1A, SCN1B, SCN2A, SCN2B, SCN3A, SCN3B, SCN4A, SCN4B, SCN5A, SCN8A, SCN9A, SDHA, SDHAF2, SDHB, SDHC, SDHD, SEMA4D, SERPINH1, SHBG, SHH, SIRT1, SIX3, SLC19A2, SLC19A3, SLC25A13, SLC5A7, SLC6A2, SLC6A3, SLC6A4, SLC8A1, SLC9A1, SOX9, SP1, SRC, STAR, SUCLA2, SUCLG1, TCF3, TGFB1, TGFB2, TH, TLR3, TNF, TNFSF11, TPM1, TPMT, TSPO, TYR, UGT1A1, VDR, WNT10B, WNT11, WNT4, WNT5A
Column: DataSheet13.xls-TableS5-Intersection_targets
Caption: Click here for additional data file

Genes (232): ABCA1, ABCC2, ABHD5, ACADM, ACHE, ACO2, ACSL4, ADAM17, ADIPOQ, ADRA1A, ADRB1, ADRB2, ADRB3, AGRN, AGTR2, AHCY, ALDH1A2, ALOX5, ALOX5AP, ANGPT1, ANK2, APOA1, APOA2, AR, ARID1A, ASCL1, ASPH, AVP, AVPR1A, BAX, BCKDHB, BMP4, C3, CACNA1A, CACNA1B, CACNA1D, CACNA2D1, CAMK2D, CAMK2G, CASQ2, CAV3, CCL2, CCL5, CD34, CDC42, CHKA, CHRM1, CHRM2, CHRM3, CKB, CKM, CKMT2, CNR1, COL1A1, COX4I1, COX5A, COX6A2, COX6B1, COX7A1, COX7B, COX8A, CRP, CSNK2A1, CTNNB1, CXCR4, CYP11A1, CYP1A1, CYP24A1, CYP27B1, DBH, DDC, DLD, DLST, DNMT1, DRD2, DRD4, EPHA4, EPO, ESR1, ESR2, ETFDH, F12, FABP3, FADS2, FAS, FASLG, FGF10, FGF2, FGF23, FGFR2, GATA3, GATM, GC, GNAS, GPBAR1, GPD1L, GRIN2B, HCN2, HCN4, HDAC9, HRC, HTT, IFNG, IGF1, IKBKB, IL10, IL13, IL1B, IL1RN, IL4, IL6, INS, ITGB3, JAK3, JUN, KCNA5, KCNE5, KCNQ1, KL, KLF4, LEP, LGALS3, MAP2K1, MAP3K5, MAPK1, MIF, MPO, MTTP, MYL2, MYOD1, NAMPT, NEDD4L, NFKB1, NOD2, NOS1, NOTCH1, NPPA, NPR1, NR0B1, NR1H2, NR1H4, NR3C1, OCA2, OGDH, P3H1, P4HB, PAH, PAX2, PCK1, PDE4D, PDE5A, PDGFB, PF4, PGR, PHGDH, PIK3CG, PKD2, PLAT, PLG, PLN, PLOD1, PNPLA2, PPARA, PPARG, PPP3CA, PRDM16, PRKCA, PRKCB, PRKCD, PTGIS, PTGS1, PTGS2, RARB, RET, RGS2, RIPK1, ROCK1, RRAS, RYR2, SALL1, SCN10A, SCN1A, SCN1B, SCN2A, SCN2B, SCN3A, SCN3B, SCN4A, SCN4B, SCN5A, SCN8A, SCN9A, SDHA, SDHAF2, SDHB, SDHC, SDHD, SEMA4D, SERPINH1, SHBG, SHH, SIRT1, SIX3, SLC19A2, SLC19A3, SLC25A13, SLC6A2, SLC6A3, SLC6A4, SLC9A1, SOX9, SP1, SRC, STAR, SUCLA2, SUCLG1, TCF3, TGFB1, TGFB2, TH, TLR3, TNF, TNFSF11, TPM1, TSPO, TYR, UGT1A1, VDR, WNT10B, WNT11, WNT4, WNT5A
Column: DataSheet13.xls-TableS6-name; DataSheet13.xls-TableS6-shared_name
Caption: Click here for additional data file

Paper: PMC9169610
